Paper: PMC8599591
Gene lists read by software from the paper's tables and supplementary files (Rummagene). Names were converted to human gene symbols, whatever the organism studied; row order is not kept.

Column: fimmu-12-727457.nxml--Gene_Consequence
Caption: 10-4 and at a 4-digit resolution (P < 5.0 × 10-4) are shown in **Table 8**  HLA alleles at a 2-digit resolution (P < 6.2×10-4) and 4-digit resolution (P < 5.0×10-4) associated with antibodies measured at the ALSPAC seven-year clinic and replication in UK Biobank (P < 0.004)SNP2HLAL95HLA-DQA1HLA-DRB1HLA-BHLA-CHLA-DQB1HLA-DRB5HLA-DRB4
Genes (12): ANK3 CRTC3 LIMCH1 LTBP1 NOTCH4 POC1A THEMIS TMEM132D TSPAN15 TTC39B ZBTB4 ZNF577

Column: fimmu-12-727457.nxml--Gene
Genes (7): HLA-B HLA-C HLA-DQA1 HLA-DQB1 HLA-DRB1 HLA-DRB4 HLA-DRB5
